Gene lists read by software from the paper's tables and supplementary files (Rummagene). Names were converted to human gene symbols, whatever the organism studied; row order is not kept.

Genes (17): CCL13 CCL17 CCL2 CCL3 CCL4 CCL8 CD274 CD70 GZMB IFNG IL13 IL6 IL7 LAG3 MMP12 TEK TNFRSF4
Column: cancers-14-00009.nxml--Unnamed_0
Caption: 2C. The obtained results and biological annotation for all 17 proteins are summarized in **Table 3**  Summary of 17 proteins that distinguished cHL tissues from control tissuesLAG3CCL17IL6IL13CCL4IFN-gammaTIE2TNFRSF4PD-L1MCP-1MCP-2IL7CD70CCL3MCP-4MMP12GZMB

Paper: PMC8750205
